Paper: PMC5900008
Gene lists read by software from the paper's tables and supplementary files (Rummagene). Names were converted to human gene symbols, whatever the organism studied; row order is not kept.

Column: Table_3.DOCX-0-Within_Gene
Caption: Supplementary Table **S3**  Summary of candidate genes under selection in high CLR in Yorkshire  Click here for additional data file
Genes (119): ABCA4 ADD3 AK7 ALCAM ANKRD6 ANO10 AOAH ASL ATE1 B3GAT2 BST1 CAMK1G CC2D2A CCDC122 CCDC15 CCDC93 CDADC1 CDC42BPA CDH2 CFAP57 CHST9 CLU CNIH3 CNTN5 COL14A1 CORT CPNE5 CWF19L2 CYP4X1 DAB1 DEPTOR DNAH8 DNAJC3 DOCK9 DZIP1 ESRRG ETV6 EXPH5 FAM171A1 FBXL5 FCHSD2 FMNL2 FOXN3 FOXO1 GLB1L GLE1 GOLGB1 GPATCH11 GRM7 GSG1L HEATR1 HEATR5B HJURP HOMER1 HSD17B12 HTR3B IFNG IGF1R IGF2R INPP4B KCTD6 KIAA0513 KLHL29 LCLAT1 LDLRAD3 LGALS8 LHPP LRGUK LRRC20 LRRK2 MAN1A2 MDM2 MGMT MIA3 MOCS2 NIPBL NPLOC4 NSD3 OAT PAK5 PAPPA2 PARP8 PCSK2 POGLUT3 PPARA PPP2R5C RAC3 RAI14 RALBP1 RAPGEF1 RBFOX2 RBM20 RORA RPS12 SETD3 SLC10A7 SLC22A15 SLC29A3 SLC30A7 SLCO6A1 SMAP2 SNRK SPAG17 SPTB SYTL3 TBC1D5 TBX15 TEAD4 TENM4 THRB TM4SF5 TMEM65 TMPRSS4 TSC22D1 TTC39C TUT4 VSNL1 WDFY4 YEATS2

Column: Table_2.DOCX-0-Within_Gene
Caption: Supplementary Table **S2**  Summary of candidate genes under selection in high CLR in Landrace  Click here for additional data file
Genes (73): ABRAXAS1 ADAM23 ADGRD1 BAMBI BORA BUD31 CAAP1 CCBE1 CCDC88C CD38 CHST11 CKAP5 CLEC7A COL11A1 CPEB1 CPLX4 DCP1A DCUN1D4 DGLUCY DIS3 DNAJC6 DOCK9 EP400 FAM222B FZD4 GALNT16 GRIK1 IGFBP4 IGFBP7 IL1RAP IL23R KANSL1L KCNK13 KYNU LIN7A LRP11 ME1 MECR MYF5 MYO1E NKX1-2 OAT OTOGL PAFAH1B1 PARP11 PDAP1 PDE8A PLAA PLAAT5 PLG PREX2 RBM26 RECK RELN RNF111 SLC35H1 SLC36A1 SNX24 SP140 STT3B SYNPO2 TIAM1 TMEM132B TMX3 TNFRSF11A TRAF5 TRPC4 UNC13C VRK1 WAC WDR70 ZC3H12D ZNF618

Column: Table_1.DOCX-0-Within_Gene
Caption: Supplementary Table **S1**  Summary of candidate genes under selection in high Fst for L-Y breed pair  Click here for additional data file
Genes (111): ABHD17C ACACA ACTR5 ADAMTS16 ADCYAP1 AGK ANO4 ARHGAP26 ATG7 ATP9A CCNI CHAT CHD7 CLHC1 CLSTN2 CNGB1 CNIH3 COL14A1 CPNE8 CSNK1G3 DCBLD1 DGKH EGFLAM EIPR1 ELF1 ENPEP EPB41 EPM2A ERC1 FAM53B FANK1 FBXO38 FHIP2B FRMPD2 GABBR1 GALC GAPVD1 GHR GLRA3 GRIA2 GRK4 GRK5 GRM7 HTR4 HTRA1 HTT IL20RB IL23R KIAA1217 LDB2 LRGUK LRRC75A MARCHF8 MTOR MYO10 MYO5C NCK1 NDST3 NELFA NIM1K NPFFR1 OSMR OTULIN PCCB PDIA5 PHF21A PKN2 PLA2R1 PLPP4 POLN POLR3C PRDM5 PRSS12 PTPN20 PTPRA PTPRE PTPRK PTPRR PYROXD1 RCOR1 ROS1 RPH3A RPIA RUFY3 SLC13A1 SLC14A2 SLC25A26 SLC30A2 SLC35F1 SLC8B1 SLCO1C1 SLF1 SLIT2 SP110 SPAG17 SPARCL1 SPINT2 SSR3 SUGT1 SVEP1 TAMM41 TBC1D32 TBC1D5 TIMP4 TMEM116 TNFRSF19 TOGARAM2 TPK1 TRPM8 UBASH3A UBE3A

Column: fgene-09-00119.nxml--Genes
Caption: Table **4**  Overlapped candidate genes between Fst and CLRCNIH3COL14A1DOCK9GRM7IL23RLRGUKOATSPAG17TBC1D5
Genes (9): CNIH3 COL14A1 DOCK9 GRM7 IL23R LRGUK OAT SPAG17 TBC1D5
